Paper: PMC8225741
Source: Rummagene, which extracts columns of genes from supplementary tables. Genes are given as human symbols even where the study used another organism, and not in the table's order.

Column: 13238_2020_754_MOESM5_ESM.xlsx-Table_S4-Table_S4_ASXL1-interacting_TFs_identified_by_mammalian_two-hybrid_screen
Caption: Supplementary file5 (XLSX 49 kb)
Genes (1227): AATF ABT1 ACTL6A ACTL6B ADNP ADRB2 AEBP2 AFF3 AFF4 AHR AIRE AKR1B1 ALX1 ALX3 ANKRD1 ANKRD30A APBB1 AR AREG ARID1A ARID3A ARID3B ARID3C ARID4A ARID5B ARL2BP ARNT ARNT2 ARRB1 ARX ASCL1 ASCL2 ASCL3 ASH2L ATF1 ATF2 ATF3 ATF4 ATF5 ATF6B ATF7 ATOH1 ATOH8 BACH1 BACH2 BANP BARHL1 BARHL2 BARX1 BATF BATF2 BATF3 BAZ2B BCL10 BCL11A BCL11B BCL6 BCL6B BCLAF1 BHLHA9 BHLHE22 BHLHE23 BHLHE40 BHLHE41 BIRC3 BLZF1 BMAL1 BMAL2 BNC2 BORCS8 BORCS8-MEF2B BRF2 BSX C1D C1QBP CALCOCO1 CALR CAMTA1 CAMTA2 CAPN15 CARHSP1 CASZ1 CBFB CBX2 CCNC CCNH CDC5L CDIP1 CDK2 CDKN2C CDX1 CDX2 CDY2B CEBPB CEBPD CEBPE CEBPG CERS3 CERS4 CERS6 CHAF1B CHD5 CHD6 CLOCK CNBP CNOT2 CNOT3 CNOT6 COPS5 CREB1 CREB3 CREB3L1 CREB3L2 CREB3L3 CREB3L4 CREB5 CREBL2 CREBZF CREM CRX CRY1 CRYM CSDC2 CSDE1 CTCF CTCFL CUX1 CUX2 DACH1 DACH2 DAND5 DAXX DBP DBX2 DDIT3 DDX17 DDX5 DEAF1 DLX1 DLX2 DLX3 DLX4 DLX5 DLX6 DMBX1 DMRT1 DMRT2 DMRT3 DMRTA1 DMRTA2 DMRTB1 DMRTC2 DMTF1 DNAJC1 DNAJC2 DPEP1 DPEP3 DPF2 DPRX DRAP1 DUX4 DUXA DYRK1B E2F1 E2F2 E2F3 E2F5 E2F6 E2F8 E4F1 EBF1 EBF3 EDF1 EED EGR1 EGR2 EGR4 EHF EID1 ELF1 ELF2 ELF3 ELF4 ELF5 ELK1 ELK3 ELK4 ELOB EMX1 EMX2 EN1 EN2 ENO1 ENY2 EOMES EPAS1 EPC1 ERG ESR1 ESR2 ESRRA ESRRB ESRRG ESX1 ETS1 ETS2 ETV1 ETV2 ETV3L ETV4 ETV5 ETV6 ETV7 EVX1 EVX2 FERD3L FEV FEZF1 FEZF2 FHL2 FIGLA FIZ1 FLI1 FOS FOSB FOSL1 FOSL2 FOXA1 FOXA2 FOXA3 FOXB1 FOXB2 FOXC1 FOXC2 FOXD1 FOXD2 FOXD3 FOXD4 FOXD4L1 FOXD4L3 FOXD4L4 FOXD4L5 FOXD4L6 FOXE1 FOXE3 FOXF2 FOXH1 FOXI1 FOXI2 FOXJ1 FOXJ2 FOXJ3 FOXK1 FOXK2 FOXL1 FOXL2 FOXM1 FOXN1 FOXN2 FOXN3 FOXO1 FOXO3 FOXP1 FOXP2 FOXP3 FOXP4 FOXQ1 FOXR1 FOXR2 GABPA GATA1 GATA2 GATA3 GATA4 GATA5 GATA6 GATAD1 GATAD2A GATAD2B GATD3 GBX1 GBX2 GCFC2 GCM1 GDNF GFI1 GFI1B GLI1 GLI2 GLI3 GLI4 GLIS1 GLIS2 GLIS3 GLMP GMEB1 GMNN GPS2 GRHL2 GRHL3 GSC GSC2 GSX1 GTF2A1 GTF2A1L GTF2I GTF2IRD1 GTF2IRD2B GZF1 HAND1 HAND2 HDAC1 HDAC11 HDAC3 HDAC8 HDGF HELT HES1 HES2 HES3 HES4 HES5 HES6 HES7 HESX1 HEY1 HEY2 HEYL HHEX HIC2 HIF1A HIF3A HINFP HIVEP2 HLF HLX HMBOX1 HMG20A HMG20B HMGA2 HMGB1 HMGB2 HMGB3 HMGB4 HMGN3 HMGXB4 HMX1 HMX2 HMX3 HNF1A HNF1B HNF4A HNF4G HNRNPD HOXA1 HOXA10 HOXA11 HOXA13 HOXA2 HOXA3 HOXA5 HOXA6 HOXA7 HOXA9 HOXB1 HOXB13 HOXB3 HOXB4 HOXB5 HOXB6 HOXB7 HOXB8 HOXC10 HOXC11 HOXC12 HOXC13 HOXC4 HOXC5 HOXC6 HOXC8 HOXC9 HOXD1 HOXD10 HOXD11 HOXD12 HOXD13 HOXD3 HOXD4 HOXD9 HSBP1 HSF1 HSF2 HSF4 HSF5 HSFX1 HSFX2 HSFY1 HSFY2 ID1 ID2 ID3 ID4 IFNB1 IKZF1 IKZF2 IKZF3 IKZF5 ILF2 ING2 ING4 INSM1 INSM2 IRF1 IRF2 IRF3 IRF4 IRF5 IRF6 IRF7 IRF8 IRF9 IRX1 IRX3 IRX6 ISL1 ISL2 ISX JADE2 JARID2 JDP2 JUN JUNB JUND JUP KAT5 KAT7 KCTD1 KDM5B KDM5C KDM5D KLF10 KLF11 KLF12 KLF13 KLF15 KLF16 KLF17 KLF3 KLF4 KLF5 KLF6 KLF7 KLF9 KLRG1 KMT5A KRABD5 L3MBTL1 LBX1 LBX2 LCOR LEF1 LEUTX LHX1 LHX2 LHX3 LHX4 LHX5 LHX6 LHX8 LIN28A LIN28B LITAF LMCD1 LMO1 LMX1A LMX1B LYL1 LZTR1 MAEL MAF MAFB MAFG MAGED1 MAX MAZ MBD1 MBD2 MBD3 MBD4 MDFI MDM4 MECOM MECP2 MED17 MED6 MED7 MEF2B MEF2C MEF2D MEIS1 MEIS2 MEIS3 MELTF MEOX1 MEOX2 MESP1 MESP2 MGAM MIER3 MITF MIXL1 MKX MLLT1 MLLT10 MLX MLXIP MLXIPL MNAT1 MNDA MNT MNX1 MSC MSGN1 MSX1 MSX2 MTA1 MTDH MTF1 MXD1 MXD3 MXD4 MXI1 MYB MYBL1 MYBL2 MYCBP MYCL MYCN MYEF2 MYF5 MYF6 MYNN MYOD1 MYOG MYSM1 MYT1 MYT1L MZF1 NANOG NCOR1 NEUROD1 NEUROD2 NEUROD4 NEUROD6 NEUROG1 NEUROG2 NEUROG3 NFATC1 NFATC3 NFATC4 NFE2L1 NFE2L2 NFIA NFIB NFIC NFIL3 NFIX NFKB1 NFKB2 NFKBIA NFX1 NFYB NFYC NHLH1 NHLH2 NKRF NKX2-1 NKX2-2 NKX2-3 NKX2-4 NKX2-5 NKX2-6 NKX2-8 NKX3-1 NKX3-2 NKX6-1 NKX6-2 NKX6-3 NME2 NOBOX NOC2L NOCT NOTO NPAS1 NPM1 NPM2 NR0B1 NR0B2 NR1D1 NR1D2 NR1H2 NR1H3 NR1H4 NR1I2 NR2C1 NR2F1 NR2F2 NR2F6 NR3C1 NR3C2 NR4A2 NR4A3 NR5A1 NR5A2 NR6A1 NRBF2 NRL NSD2 NUP62 OLIG1 OLIG3 ONECUT1 ONECUT2 ONECUT3 OSER1 OSR2 OSTN OTP OTX1 OTX2 OVOL1 OVOL2 OVOL3 OXSR1 PA2G4 PARP1 PATZ1 PAX2 PAX4 PAX5 PAX6 PAX7 PAX9 PBRM1 PBX1 PBX2 PBX3 PCBD1 PCBD2 PCGF6 PDHX PDX1 PEX14 PEX2 PFDN5 PGR PHF19 PHF5A PHOX2A PHOX2B PIAS1 PIAS2 PIAS3 PIAS4 PITX1 PITX2 PITX3 PKNOX1 PKNOX2 PLAG1 PLAGL2 PNRC2 POLR3C POU2AF1 POU2F1 POU2F2 POU3F1 POU3F2 POU3F3 POU3F4 POU4F1 POU5F2 PPARG PQBP1 PRDM1 PRDM10 PRDM12 PRDM13 PRDM14 PRDM16 PRDM2 PRDM4 PRDM5 PRDM8 PREB PRKRA PRMT2 PROP1 PROX1 PRRX1 PSMC3 PTF1A PURA RAD21 RAN RARA RARB RARG RAX RAX2 RBAK RBBP4 RBBP5 RBBP7 RBBP8 RBPJ RCOR1 RCOR3 REL RELA REPIN1 RERE REST REXO4 RFC1 RFX1 RFX2 RFX4 RFX5 RFX6 RFX8 RFXANK RHOA RHOXF1 RHOXF2 RHOXF2B RLF RLIM RNF14 RNF2 RNF6 RORA RORB RORC RP1 RREB1 RRN3 RSF1 RUNX1 RUNX3 RXRA RXRB RXRG RYBP SALL1 SALL4 SATB1 SATB2 SCAND1 SCRT1 SCRT2 SCX SETD7 SETDB1 SETDB2 SHOX2 SIM1 SIM2 SIRT2 SIX1 SIX2 SIX3 SIX4 SIX5 SIX6 SLC2A4RG SMAD1 SMAD2 SMAD3 SMAD4 SMAD5 SMAD6 SMAD7 SMAD9 SMARCAD1 SMARCC1 SMARCC2 SMARCD1 SMARCD3 SMARCE1 SMYD1 SNAI1 SNAI2 SNAI3 SNAPC4 SND1 SNIP1 SNW1 SOHLH1 SOHLH2 SOX1 SOX10 SOX11 SOX12 SOX13 SOX14 SOX17 SOX18 SOX2 SOX21 SOX3 SOX5 SOX6 SOX7 SOX8 SOX9 SP1 SP100 SP110 SP2 SP4 SP5 SP6 SP7 SP8 SPDEF SPI1 SPIB SPIC SPZ1 SREBF2 SRY SSRP1 SSX1 SSX3 SSX5 ST18 STAT1 STAT3 STAT4 STAT5A STAT5B SUB1 SUFU SUMO1 SUPT3H SUPT4H1 SUV39H1 TADA1 TADA2A TADA2B TAF11 TAF12 TAF1A TAF7 TAF9 TAF9B TAL1 TAL2 TBL1XR1 TBP TBR1 TBX1 TBX10 TBX19 TBX2 TBX20 TBX21 TBX22 TBX3 TBX5 TBX6 TBXT TCF12 TCF15 TCF19 TCF21 TCF23 TCF24 TCF25 TCF3 TCF7 TCF7L1 TCF7L2 TCFL5 TDP2 TEAD1 TEAD3 TEAD4 TEF TERF1 TERF2 TFAP2A TFAP2B TFAP2C TFAP2D TFAP2E TFAP4 TFCP2 TFCP2L1 TFDP1 TFDP2 TFDP3 TFE3 TFEB TFEC TGFB1 TGIF1 TGIF2 TGIF2LX THAP1 THAP10 THAP11 THAP2 THAP3 THAP4 THAP5 THAP6 THAP7 THAP8 THRA THRB TIGD4 TLE5 TLX1 TLX2 TLX3 TOB1 TOX TOX2 TOX3 TOX4 TP53 TP63 TP73 TPRX1 TRERF1 TRIB3 TRIM16 TRIM32 TRIP6 TRPS1 TSC22D2 TSC22D4 TSHZ1 TSHZ2 TSHZ3 TUB TULP1 TULP2 TULP3 TULP4 TWIST1 TWIST2 UBE2B UBE3A UBP1 UBTF UNCX USF1 USF2 USP49 VAX2 VDR VENTX VEZF1 VPS25 VSX1 WDHD1 WIZ WNT3A WNT4 XBP1 XRCC6 YAF2 YBX1 YBX2 YBX3 YEATS4 YY1 YY2 ZBED1 ZBED2 ZBTB1 ZBTB11 ZBTB14 ZBTB16 ZBTB17 ZBTB2 ZBTB20 ZBTB21 ZBTB24 ZBTB25 ZBTB26 ZBTB32 ZBTB37 ZBTB38 ZBTB4 ZBTB42 ZBTB43 ZBTB44 ZBTB48 ZBTB49 ZBTB5 ZBTB6 ZBTB7A ZBTB7B ZBTB8A ZDHHC15 ZDHHC17 ZDHHC18 ZDHHC19 ZEB1 ZEB2 ZFAT ZFP1 ZFP14 ZFP2 ZFP3 ZFP36L1 ZFP37 ZFP41 ZFP64 ZFP69B ZFP82 ZFP91 ZFP92 ZFY ZGLP1 ZIC1 ZIC2 ZIC3 ZIM2 ZIM3 ZKSCAN1 ZKSCAN3 ZKSCAN4 ZKSCAN5 ZKSCAN8 ZMIZ2 ZNF10 ZNF114 ZNF124 ZNF132 ZNF133 ZNF134 ZNF136 ZNF140 ZNF141 ZNF146 ZNF165 ZNF169 ZNF174 ZNF175 ZNF177 ZNF18 ZNF180 ZNF184 ZNF19 ZNF197 ZNF200 ZNF205 ZNF212 ZNF213 ZNF219 ZNF22 ZNF221 ZNF223 ZNF224 ZNF225 ZNF227 ZNF23 ZNF232 ZNF239 ZNF24 ZNF248 ZNF25 ZNF250 ZNF254 ZNF257 ZNF260 ZNF264 ZNF267 ZNF273 ZNF281 ZNF285 ZNF287 ZNF296 ZNF3 ZNF300 ZNF302 ZNF311 ZNF317 ZNF32 ZNF322 ZNF329 ZNF333 ZNF33A ZNF34 ZNF341 ZNF345 ZNF350 ZNF354A ZNF366 ZNF37A ZNF384 ZNF394 ZNF397 ZNF398 ZNF404 ZNF41 ZNF410 ZNF416 ZNF417 ZNF418 ZNF419 ZNF423 ZNF426 ZNF43 ZNF431 ZNF432 ZNF433 ZNF436 ZNF446 ZNF449 ZNF454 ZNF461 ZNF473 ZNF483 ZNF484 ZNF485 ZNF488 ZNF490 ZNF496 ZNF500 ZNF501 ZNF502 ZNF512 ZNF517 ZNF519 ZNF524 ZNF526 ZNF529 ZNF530 ZNF540 ZNF543 ZNF548 ZNF549 ZNF550 ZNF555 ZNF556 ZNF557 ZNF559 ZNF562 ZNF563 ZNF566 ZNF567 ZNF57 ZNF572 ZNF575 ZNF576 ZNF577 ZNF580 ZNF581 ZNF582 ZNF583 ZNF586 ZNF587 ZNF595 ZNF596 ZNF597 ZNF606 ZNF619 ZNF626 ZNF639 ZNF649 ZNF653 ZNF655 ZNF660 ZNF669 ZNF671 ZNF677 ZNF679 ZNF680 ZNF688 ZNF689 ZNF69 ZNF695 ZNF699 ZNF707 ZNF71 ZNF747 ZNF76 ZNF764 ZNF768 ZNF77 ZNF770 ZNF774 ZNF784 ZNF785 ZNF786 ZNF789 ZNF79 ZNF791 ZNF8 ZNF80 ZNF800 ZNF816 ZNF829 ZNF83 ZNF92 ZNF98 ZSCAN1 ZSCAN10 ZSCAN12 ZSCAN16 ZSCAN18 ZSCAN2 ZSCAN21 ZSCAN22 ZSCAN23 ZSCAN29 ZSCAN4 ZSCAN5A ZXDA ZXDC ZZZ3

Column: 13238_2020_754_MOESM2_ESM.xlsx-Table_S1-Table_S1_Proteins_which_lose_interaction_with_ASXL1N646-Flag_as_identified_by_IP-MS
Caption: Supplementary file2 (XLSX 12 kb)
Genes (84): AAR2 ACLY AIFM1 ATAD3A ATP1A1 ATP2A2 BAG2 BRCA2 BZW1 CAD CAMK2D CAMK2G CANX CCT2 CCT7 CCT8 CIP2A CSNK2A1 CUL2 DDX20 DNAAF5 DNAJA2 DNAJA3 DNAJB11 DPM1 EFTUD2 EIF1 EMD ERLIN1 FASTKD5 FLII FOXK1 FOXK2 GCN1 GEMIN4 GET4 GNB1 HCFC1 HSPB1 HSPD1 IMPDH2 IPO7 IPO9 LTN1 MAPK6 MCM7 MMS19 NCAPD2 NUP93 P4HB PHGDH POLR2B PRAME PRKAR1A PRPF8 PTBP1 RBFOX2 RCN2 RICTOR RPS17 SEC61A1 SF3A3 SFXN3 SLC16A1 SLC1A5 SLC25A1 SLC25A10 SLC25A12 SLC25A13 SLC25A15 SLC25A3 SLC3A2 SSR4 STOML2 TGM2 TNPO1 TNPO3 TRIP13 TTC27 VARS1 XPO1 XPO5 XPOT XRCC6
